Paper: PMC10620130
Gene lists read by software from the paper's tables and supplementary files (Rummagene). Names were converted to human gene symbols, whatever the organism studied; row order is not kept.

Column: MOL2-17-2432-s002.xlsx-miRNA_mRNA_interactions-Unnamed_5
Caption: miR‐194‐5p and miR‐424‐5p, and the most downregulated miRNAs were miR‐514a‐3p, miR‐497‐5p and miR‐218‐5p (Data **S10**)  Data S10. Normalised miRNA expression data of 25 differentially expressed miRNAs and overview of predicted mRNA interactions  Click here for additional data file
Genes (64): ANLN, ARHGEF39, ARL4D, AURKB, B3GNT7, BDH1, BIRC5, C4orf46, CCNA2, CCNE2, CCNF, CDC25A, CDCA4, CDK1, CENPU, CHEK1, CKS2, COL2A1, DHRS13, E2F2, E2F7, EFNB1, EME1, ERBB2, FAM111B, FEN1, FOSB, GAS1, GINS1, GINS3, GOLT1A, H2AC11, H2AX, HILPDA, HMGB2, HMGB3, HOXA13, ID1, KIF18B, KIF23, LMNB1, MAP3K9, MMP15, NCAPH, NFKBIE, NHSL3, NRGN, PKMYT1, PLK1, PRR11, RAB15, RHEBL1, RHOU, SDC1, SIX1, SKA1, SLC44A4, TGIF2, TGM2, TMEM97, TRIB3, TSPAN18, WDR62, XCL1

Column: MOL2-17-2432-s002.xlsx-miRNA_mRNA_interactions-Unnamed_6
Genes (63): ANLN, ARHGEF39, ARL4D, AURKB, B3GNT7, BDH1, BIRC5, C4orf46, CCNA2, CCNE2, CCNF, CDC25A, CDCA4, CDK1, CENPU, CHEK1, CKS2, COL2A1, DHRS13, E2F2, E2F7, EFNB1, EME1, ERBB2, FAM111B, FEN1, FOSB, GAS1, GINS1, GINS3, GOLT1A, H2AC11, H2AX, HILPDA, HMGB2, HMGB3, HOXA13, KIF18B, KIF23, LMNB1, MAP3K9, MMP15, NCAPH, NFKBIE, NHSL3, NRGN, PKMYT1, PLK1, PRR11, RAB15, RHEBL1, RHOU, SDC1, SIX1, SKA1, SLC44A4, TGIF2, TGM2, TMEM97, TRIB3, TSPAN18, WDR62, XCL1

Column: MOL2-17-2432-s011.xlsx-del_Met_chr1-Supplementary_File_S2_Genes_located_in_recurrent_focal_and_arm-level_copy_number_regions
Caption: and the oncogenes JAK1 and NRAS in 1p in the non‐metastatic sample group (Data **S2**)  Data S2. Genes located in recurrent focal and arm‐level copy number regions  Click here for additional data file
Genes (852): A3GALT2, AADACL3, AADACL4, ABCA4, ABCD3, ACADM, ACOT11, ACOT7, ACTL8, ACTRT2, ADGRB2, ADGRL2, ADGRL4, ADPRS, AGBL4, AGL, AGMAT, AGO1, AGO3, AGO4, AGTRAP, AHDC1, AIRIM, AJAP1, AK2, AK4, AK5, AKIRIN1, AKR1A1, AKR7A2, AKR7A3, AKR7L, ALDH4A1, ALG14, ALG6, ALPL, ANGPTL3, ANGPTL7, ANKRD13C, ARHGAP29, ARHGEF10L, ARHGEF16, ARHGEF19, ARID1A, ARMH1, ARTN, ASAP3, ASB17, ATG4C, ATP13A2, ATP5IF1, ATP6V0B, ATPAF1, AUNIP, AZIN2, B4GALT2, BARHL2, BCAR3, BCL10, BEND5, BEST4, BMP8A, BMP8B, BRDT, BSDC1, BSND, BTBD19, BTBD8, BTF3L4, C1QA, C1QB, C1QC, C1orf122, C1orf141, C1orf146, C1orf167, C1orf174, C1orf185, C1orf210, C1orf216, C1orf232, C1orf50, C1orf52, C1orf87, C1orf94, C8A, C8B, CA6, CACHD1, CAMK2N1, CAMTA1, CAP1, CAPZB, CASP9, CASZ1, CATSPER4, CC2D1B, CCDC163, CCDC17, CCDC18, CCDC24, CCDC27, CCDC28B, CCDC30, CCN1, CD164L2, CD52, CDA, CDC14A, CDC20, CDC42, CDC7, CDCA8, CDCP2, CDKN2C, CELA2A, CELA2B, CELA3A, CELA3B, CENPS, CENPS-CORT, CEP104, CEP85, CFAP107, CFAP144, CFAP57, CHD5, CIMAP2, CIROZ, CITED4, CLCA1, CLCA2, CLCA4, CLCN6, CLCNKA, CLCNKB, CLDN19, CLIC4, CLSPN, CLSTN1, CMPK1, CNKSR1, CNN3, CNR2, COA7, COL16A1, COL24A1, COL8A2, COL9A2, CORT, CPLANE2, CPT2, CROCC, CRYBG2, CRYZ, CSF3R, CSMD2, CTBS, CTH, CTNNBIP1, CTPS1, CTRC, CYB5R5, CYP2J2, CYP4A11, CYP4A22, CYP4B1, CYP4X1, CYP4Z1, CZIB, DAB1, DBT, DCDC2B, DDAH1, DDI2, DDOST, DEPDC1, DFFA, DFFB, DHCR24, DHDDS, DHRS3, DIO1, DIPK1A, DIRAS3, DISP3, DLGAP3, DMAP1, DMBX1, DMRTA2, DMRTB1, DNAI3, DNAI4, DNAJB4, DNAJC11, DNAJC16, DNAJC6, DNAJC8, DNALI1, DNASE2B, DNTTIP2, DOCK7, DPH2, DPH5, DPYD, DR1, DRAXIN, DYNLT4, DYNLT5, E2F2, EBNA1BP2, ECE1, ECHDC2, EDN2, EFCAB14, EFCAB7, EFHD2, EIF2B3, EIF3I, EIF4G3, ELAVL4, ELOA, ELOVL1, EMC1, ENO1, EPB41, EPHA10, EPHA2, EPHA8, EPHB2, EPHX4, EPS15, ERI3, ERICH3, ERMAP, ERRFI1, ESPN, EVA1B, EVI5, EXO5, EXOSC10, EXTL1, EXTL2, EYA3, F3, FAAH, FABP3, FAF1, FAM110D, FAM131C, FAM151A, FAM167B, FAM229A, FAM43B, FAM76A, FBLIM1, FBXO2, FBXO42, FBXO44, FBXO6, FCN3, FGGY, FGR, FHAD1, FHL3, FNBP1L, FNDC5, FOXD2, FOXD3, FOXE3, FOXJ3, FOXO6, FPGT, FPGT-TNNI3K, FRRS1, FUBP1, FUCA1, FYB2, GADD45A, GALE, GBP1, GBP2, GBP3, GBP4, GBP5, GBP6, GBP7, GCLM, GFI1, GIPC2, GJA4, GJA9, GJB3, GJB4, GJB5, GLIS1, GLMN, GMEB1, GNG12, GNG5, GNL2, GPATCH3, GPBP1L1, GPN2, GPR153, GPR157, GPR3, GPR88, GPX7, GRHL3, GRIK3, GTF2B, GUCA2A, GUCA2B, H6PD, HCRTR1, HDAC1, HECTD3, HES2, HES3, HES5, HEYL, HFM1, HIVEP3, HMGB4, HMGCL, HMGN2, HNRNPCL1, HNRNPCL2, HNRNPCL3, HNRNPCL4, HNRNPR, HOOK1, HP1BP3, HPCA, HPCAL4, HPDL, HS2ST1, HSPB7, HSPG2, HTR1D, HTR6, HYI, ICMT, ID3, IFFO2, IFI44, IFI44L, IFI6, IFNLR1, IFT25, IGSF21, IL12RB2, IL22RA1, IL23R, INPP5B, INSL5, IPO13, IQCC, ITGB3BP, JAK1, JUN, KANK4, KAZN, KCNAB2, KCNQ4, KDF1, KDM1A, KDM4A, KHDRBS1, KIAA0319L, KIAA2013, KIF17, KIF1B, KIF2C, KLF17, KLF18, KLHDC7A, KLHL21, KLHL27, KNCN, KPNA6, KTI12, KYAT3, L1TD1, LACTBL1, LAPTM5, LCK, LDLRAD1, LDLRAD2, LDLRAP1, LEPR, LEPROT, LHX8, LIN28A, LMO4, LPAR3, LRP8, LRRC38, LRRC39, LRRC40, LRRC41, LRRC42, LRRC47, LRRC53, LRRC7, LRRC8B, LRRC8C, LRRC8D, LRRIQ3, LSM10, LURAP1, LUZP1, LYPLA2, LZIC, MACF1, MACO1, MAD2L2, MAGOH, MAN1C1, MANEAL, MAP3K6, MAP7D1, MARCKSL1, MASP2, MAST2, MATN1, MCOLN2, MCOLN3, MEAF6, MECR, MED18, MED8, MEGF6, MFAP2, MFN2, MFSD2A, MICOS10, MICOS10-NBL1, MIER1, MIGA1, MIIP, MKNK1, MMACHC, MMEL1, MNMIP1, MOB3C, MORN1, MPL, MROH7, MRPL37, MRPS15, MRTO4, MSH4, MTF1, MTF2, MTFR1L, MTHFR, MTOR, MUL1, MUTYH, MYCBP, MYCL, MYOM3, MYSM1, NASP, NBL1, NBPF1, NBPF3, NCDN, NCMAP, NDC1, NDUFS5, NECAP2, NEGR1, NEXN, NFIA, NFYC, NHSL3, NIPAL3, NKAIN1, NMNAT1, NOL9, NPHP4, NPPA, NPPB, NR0B2, NRDC, NSUN4, NT5C1A, NUDC, ODF2L, OLFM3, OMA1, OPRD1, ORC1, OSBPL9, OSCP1, OTUD3, OXCT2, P3H1, P3R3URF, P3R3URF-PIK3R3, PABPC4, PADI1, PADI2, PADI3, PADI4, PADI6, PAFAH2, PALMD, PANK4, PAQR7, PARK7, PARS2, PATJ, PAX7, PCSK9, PDE4B, PDIK1L, PDPN, PDZK1IP1, PEF1, PER3, PEX10, PEX14, PGD, PGM1, PHACTR4, PHC2, PHF13, PIGK, PIGV, PIK3CD, PIK3R3, PINK1, PITHD1, PKN2, PLA2G2A, PLA2G2C, PLA2G2D, PLA2G2E, PLA2G2F, PLA2G5, PLCH2, PLEKHG5, PLEKHM2, PLK3, PLOD1, PLPP3, PLPPR4, PLPPR5, PNRC2, PODN, POMGNT1, POU3F1, PPCS, PPIE, PPIH, PPP1R8, PPT1, PRAMEF1, PRAMEF10, PRAMEF11, PRAMEF12, PRAMEF13, PRAMEF14, PRAMEF15, PRAMEF17, PRAMEF18, PRAMEF19, PRAMEF2, PRAMEF20, PRAMEF22, PRAMEF25, PRAMEF26, PRAMEF27, PRAMEF33, PRAMEF4, PRAMEF5, PRAMEF6, PRAMEF7, PRAMEF8, PRAMEF9, PRDM16, PRDM2, PRDX1, PRKAA2, PRKACB, PRPF38A, PRXL2B, PSMB2, PTAFR, PTBP2, PTCH2, PTGER3, PTGFR, PTP4A2, PTPRF, PTPRU, PUM1, RAB3B, RAB42, RABGGTB, RAD54L, RAP1GAP, RAVER2, RBBP4, RBMXL1, RBP7, RCAN3, RCC1, RCC2, RER1, RERE, RHBDL2, RHCE, RHD, RIMKLA, RIMS3, RLF, RNF11, RNF186, RNF19B, RNF207, RNF220, ROR1, RPA2, RPAP2, RPE65, RPF1, RPL11, RPL22, RPL5, RPS6KA1, RPS8, RRAGC, RSPO1, RSRP1, RTCA, RUNX3, RWDD3, S100PBP, S1PR1, SAMD13, SASS6, SCMH1, SCP2, SDC3, SDHB, SELENOF, SELENON, SERBP1, SERINC2, SESN2, SETSIP, SF3A3, SFN, SFPQ, SGIP1, SH2D5, SH3BGRL3, SH3GLB1, SHISAL2A, SLC1A7, SLC25A33, SLC25A34, SLC2A1, SLC2A5, SLC2A7, SLC30A2, SLC30A7, SLC35A3, SLC35D1, SLC44A3, SLC44A5, SLC45A1, SLC5A9, SLC66A1, SLC6A9, SLC71A1, SLC9A1, SLFNL1, SMAP2, SMIM1, SMIM12, SMPDL3B, SNIP1, SNRNP40, SNX7, SPATA1, SPATA21, SPATA6, SPEN, SPOCD1, SPSB1, SRARP, SRM, SRRM1, SRSF10, SRSF11, SRSF4, SSBP3, SSX2IP, ST3GAL3, ST6GALNAC3, ST6GALNAC5, STIL, STK40, STMN1, STPG1, STX12, SVBP, SYDE2, SYF2, SYNC, SYTL1, SZRD1, SZT2, TACSTD2, TAF12, TAL1, TARDBP, TAS1R1, TAS1R2, TCEA3, TCEANC2, TEKT2, TENT5B, TESK2, TEX38, TEX46, TFAP2E, TGFBR3, THAP3, THEMIS2, THRAP3, TIE1, TINAGL1, TLCD4, TLCD4-RWDD3, TM2D1, TMCO2, TMCO4, TMED5, TMEM125, TMEM200B, TMEM201, TMEM222, TMEM234, TMEM269, TMEM275, TMEM35B, TMEM39B, TMEM50A, TMEM51, TMEM53, TMEM54, TMEM59, TMEM61, TMEM69, TMEM82, TNFRSF14, TNFRSF1B, TNFRSF25, TNFRSF8, TNFRSF9, TNNI3K, TOE1, TP73, TPRG1L, TRABD2B, TRAPPC3, TRIM62, TRIM63, TRIT1, TRMT13, TRNAU1AP, TRNP1, TSLIG1, TSPAN1, TSSK3, TTC22, TTC34, TTC39A, TTC4, TTLL7, TUT4, TXLNA, TXNDC12, TYW3, UBE2U, UBE4B, UBIAD1, UBR4, UBXN10, UBXN11, UQCRH, UQCRHL, UROD, USP1, USP24, USP33, USP48, UTP11, UTS2, VAMP3, VCAM1, VPS13D, VWA5B1, WASF2, WDTC1, WLS, WNT4, WRAP73, XKR8, YARS1, YBX1, YIPF1, YRDC, YTHDF2, ZBTB17, ZBTB40, ZBTB48, ZBTB8A, ZBTB8B, ZC3H12A, ZCCHC17, ZDHHC18, ZFP69, ZFP69B, ZFYVE9, ZMPSTE24, ZMYM1, ZMYM4, ZMYM6, ZMYND12, ZNF326, ZNF362, ZNF436, ZNF593, ZNF644, ZNF683, ZNF684, ZNF691, ZNHIT6, ZRANB2, ZSCAN20, ZSWIM5, ZYG11A, ZYG11B, ZZZ3

Column: MOL2-17-2432-s011.xlsx-del_Met_chr9_chr12-Supplementary_File_S2_Genes_located_in_recurrent_focal_and_arm-level_copy_number_regions
Genes (6): CDKN2A, CDKN2B, DMRTA1, ELAVL2, KLRB1, MTAP

Column: MOL2-17-2432-s011.xlsx-del_Non-met_chr1-Supplementary_File_S2_Genes_located_in_recurrent_focal_and_arm-level_copy_number_regions
Genes (302): ABCA4, ABCD3, ACADM, ADAM30, ADGRL2, ADGRL4, ADORA3, AGL, AHCYL1, AK4, AK5, AKNAD1, ALG14, ALX3, AMIGO1, AMPD1, AMPD2, AMY1A, AMY1B, AMY1C, AMY2A, AMY2B, ANKRD13C, AP4B1, ARHGAP29, ASB17, ATP1A1, ATP5PB, ATXN7L2, BARHL2, BCAR3, BCAS2, BCL10, BCL2L15, BRDT, BTBD8, C1orf141, C1orf146, C1orf162, C1orf52, CAPZA1, CASQ2, CCDC18, CCN1, CD101, CD2, CD53, CD58, CDC14A, CDC7, CELSR2, CEPT1, CFAP276, CHI3L2, CHIA, CIMAP3, CLCA1, CLCA2, CLCA4, CLCC1, CNN3, COL11A1, COL24A1, CRYZ, CSDE1, CSF1, CTBS, CTH, CTTNBP2NL, CYB561D1, DBT, DCLRE1B, DDAH1, DDX20, DENND2C, DENND2D, DEPDC1, DIPK1A, DIRAS3, DNAI3, DNAI4, DNAJB4, DNAJC6, DNASE2B, DNTTIP2, DPH5, DPYD, DR1, DRAM2, DYNLT5, EEIG2, ELAPOR1, EPHX4, EPS8L3, ERICH3, EVI5, EXTL2, F3, FNBP1L, FNDC7, FPGT, FPGT-TNNI3K, FRRS1, FUBP1, GADD45A, GBP1, GBP2, GBP3, GBP4, GBP5, GBP6, GBP7, GCLM, GDAP2, GFI1, GIPC2, GLMN, GNAI3, GNAT2, GNG12, GNG5, GPR61, GPR88, GPSM2, GSTM1, GSTM2, GSTM3, GSTM4, GSTM5, GTF2B, HAO2, HENMT1, HFM1, HIPK1, HMGCS2, HS2ST1, HSD3B1, HSD3B2, IFI44, IFI44L, IGSF3, IL12RB2, IL23R, INKA2, INSL5, JAK1, KCNA10, KCNA2, KCNA3, KCNC4, KCND3, KYAT3, LAMTOR5, LEPR, LEPROT, LHX8, LMO4, LPAR3, LRIF1, LRIG2, LRRC39, LRRC40, LRRC53, LRRC7, LRRC8B, LRRC8C, LRRC8D, LRRIQ3, MAB21L3, MAGI3, MAN1A2, MCOLN2, MCOLN3, MIER1, MIGA1, MOV10, MSH4, MTF2, MYBPHL, NBPF4, NBPF6, NEGR1, NEXN, NGF, NHLH2, NOTCH2, NOTCH2NLC, NRAS, NTNG1, ODF2L, OLFM3, OLFML3, OVGP1, PALMD, PDE4B, PHGDH, PHTF1, PIGK, PKN2, PLPPR4, PLPPR5, PPM1J, PRKACB, PRMT6, PROK1, PRPF38B, PSMA5, PSRC1, PTBP2, PTGER3, PTGFR, PTGFRN, PTPN22, RABGGTB, RAP1A, RAVER2, RBM15, RBMXL1, REG4, RHOC, RNPC3, RPAP2, RPE65, RPF1, RPL5, RSBN1, RTCA, RUMY2, RWDD3, S1PR1, SAMD13, SARS1, SASS6, SELENOF, SERBP1, SETSIP, SGIP1, SH3GLB1, SIKE1, SLC16A1, SLC16A4, SLC22A15, SLC25A24, SLC30A7, SLC35A3, SLC35D1, SLC44A3, SLC44A5, SLC6A17, SLC71A1, SNX7, SORT1, SPAG17, SPATA1, SRSF11, SSX2IP, ST6GALNAC3, ST6GALNAC5, ST7L, STRIP1, STXBP3, SYCP1, SYDE2, SYPL2, SYT6, TAF13, TAFA3, TBX15, TENT5C, TGFBR3, TLCD4, TLCD4-RWDD3, TMED5, TMEM167B, TMIGD3, TNNI3K, TRIM33, TRIM45, TRMT13, TSHB, TSPAN2, TTF2, TTLL7, TYW3, UBL4B, USP33, VANGL1, VAV3, VCAM1, VTCN1, WARS2, WDR3, WDR47, WDR77, WLS, WNT2B, ZNF326, ZNF644, ZNF697, ZNHIT6, ZRANB2, ZZZ3

Column: MOL2-17-2432-s009.xlsx-S05_DEG_padj0_05_LFC1_with_norm-Supplementary_File_S6_Normalized_expression_data_of_487_differentially_expressed_genes
Caption: differentially expressed genes, 180 were downregulated and 307 were upregulated in metastatic cases (Data **S6**)  Data S6. Normalised expression data of 487 differentially expressed genes  Click here for additional data file
Genes (431): ADA2, ADAM12, ADAMTSL1, AMY2B, ANLN, ANO10, AP1G2, AP1S2, APOD, ARHGAP15, ARHGAP24, ARHGAP39, ARHGEF37, ARHGEF39, ARHGEF6, ARL4D, ASF1B, ATF3, ATF5, ATP8B3, AURKA, AURKB, B3GNT7, BCAM, BCL7A, BDH1, BIRC5, BORCS7, BRME1, BUB1B, C19orf18, C1orf115, C21orf58, C4orf46, C6orf163, CACNA1G, CAPS2, CASKIN1, CBX7, CCDC160, CCDC192, CCL19, CCN6, CCNA2, CCNB1, CCNB2, CCNE2, CCNF, CD1C, CD2, CD24, CD3D, CD44, CD48, CD52, CDA, CDC20, CDC25A, CDC25B, CDC42BPG, CDCA2, CDCA3, CDCA4, CDCA5, CDCA7, CDCA8, CDK1, CDKN3, CDT1, CENPA, CENPI, CENPU, CEP72, CFAP43, CFAP44, CFAP54, CHAF1B, CHEK1, CHN1, CHPT1, CHTF18, CKAP2L, CKS2, CLDN15, CLEC14A, CLEC7A, CLMB, CLSPN, COL16A1, COL23A1, COL2A1, COLEC10, COX7A1, CPNE7, CSGALNACT1, DAAM2, DENND6B, DEPDC1B, DEUP1, DHRS13, DIPK1A, DISP3, DLG2, DLGAP5, DMD, DNAH7, DOCK3, DZANK1, E2F1, E2F2, E2F7, E2F8, EFCAB6, EFHB, EFHC2, EFNB1, EME1, EMILIN3, ENPP1, ENTPD1, ENTPD2, EPHB3, EPHB4, EPS8L2, ERBB2, ERCC6L, ESCO2, ESPL1, EVI2A, EYA2, EZH2, F2R, F2RL2, FAM111B, FAM229B, FAM81B, FANCA, FANCG, FANCI, FANK1, FBLN1, FBXO43, FBXO5, FCER1A, FEN1, FILIP1, FLNB, FOSB, FOXC1, FOXD1, FOXF2, FOXM1, FSD1, FZD2, GABRR1, GALNT1, GALNT3, GAREM2, GAS1, GBP5, GCHFR, GINS1, GINS3, GIPC3, GMDS, GNG11, GOLT1A, GPR141, GRK3, GSAP, GTSE1, GULP1, H1-5, H2AC11, H2AC12, H2AC13, H2AC14, H2AC15, H2AC16, H2AC4, H2AX, H2BC11, H2BC13, H2BC15, H2BC17, H2BC18, H2BC5, H2BC9, H3C10, H3C11, H3C2, H3C3, H3C7, H3C8, H4C13, HASPIN, HEBP1, HECW2, HES4, HIGD1A, HILPDA, HMGB2, HMGB3, HMMR, HOXA10, HOXA13, HRH1, HSD11B2, HSPA6, IER5L, IFI44L, IGF1, IGIP, IMPG2, IQGAP3, IRF2BPL, ITGA8, ITGB1BP2, JAG2, KANSL1L, KIAA0825, KIAA2012, KIF11, KIF15, KIF18B, KIF20A, KIF22, KIF23, KIF4A, KIFC1, KLHL14, KNL1, L3MBTL4, LHX2, LMNB1, LMNB2, LMNTD2, LRP1B, LRRIQ1, LRRK2, LTB, LTBP2, MAP3K9, MCM10, MCM2, MCM4, MCTP1, MDH1B, MELK, MELTF, MEX3A, MKI67, MMEL1, MMP15, MND1, MPZL2, MSMP, MSX1, MXD3, MYBL2, N4BP3, NAPRT, NCAPG, NCAPH, NDNF, NEIL3, NELL1, NFKBIE, NGFR, NHSL3, NME5, NPHP1, NPM2, NPNT, NPR2, NRGN, NRM, NRN1, NRP2, NSD2, NTF3, NTN1, NUDT14, NUF2, NXPE3, NXPH4, OPRL1, ORC1, OSR2, OTOGL, PACRG, PAPLN, PAQR4, PBK, PCDH12, PCDHB12, PCDHGA12, PCOLCE, PCYT1B, PDE1A, PDE1C, PGR, PIERCE2, PIK3IP1, PJVK, PKMYT1, PKN3, PLA2G4C, PLCD4, PLCXD3, PLEKHA6, PLK1, PLS1, PNPLA7, POLE2, PPFIBP1, PPP1R13B, PPP1R26, PRR11, PRR29, PRR36, PSTPIP1, PTPN13, PTTG1, PTX3, PXDNL, RAB15, RAD54L, RAMP2, RASD1, RASGEF1B, RASGRF2, RCN3, RCOR1, RDM1, RECQL4, REEP4, RGS2, RGS4, RHEBL1, RHOU, RIMS1, RMI2, RNF180, RRM2, RSPH14, RSPH4A, SACK1D, SACK1H, SAMD11, SCARF1, SCRG1, SDC1, SELENOM, SEMA3F, SEMA6C, SEMA7A, SETD7, SFRP2, SGIP1, SHMT1, SIX1, SKA1, SKA3, SLC12A2, SLC16A13, SLC19A1, SLC22A23, SLC25A29, SLC2A13, SLC44A4, SLC8A1, SLC9A9, SLCO1C1, SOCS1, SOX12, SPC24, SPIRE2, SSTR1, STARD9, STAT4, SYCE2, TACC3, TAS2R13, TCF19, TEC, TEDC2, TENM4, TEX9, TFPI, TGFB2, TGIF2, TGM2, TICRR, TIMELESS, TLR4, TMEM97, TNFSF4, TNK1, TONSL, TOP2A, TOR4A, TOX2, TP73, TPX2, TRAM1L1, TRIB3, TROAP, TSPAN18, TSPAN33, TSSK6, TTC1, TTK, TUB, TYMS, UBE2C, UHRF1, VPS37D, VSIG2, WDR62, WDR76, WNK2, XBP1, XCL1, XRCC2, XRCC3, ZBBX, ZBTB12, ZNF367, ZSWIM6, ZWINT

Column: MOL2-17-2432-s009.xlsx-S05_DEG_padj0_05_LFC1_with_norm-Unnamed_1
Genes (432): ADA2, ADAM12, ADAMTSL1, AMY2B, ANLN, ANO10, AP1G2, AP1S2, APOD, ARHGAP15, ARHGAP24, ARHGAP39, ARHGEF37, ARHGEF39, ARHGEF6, ARL4D, ASF1B, ATF3, ATF5, ATP8B3, AURKA, AURKB, B3GNT7, BCAM, BCL7A, BDH1, BIRC5, BORCS7, BRME1, BUB1B, C19orf18, C1orf115, C21orf58, C4orf46, C6orf163, CACNA1G, CAPS2, CASKIN1, CBX7, CCDC160, CCDC192, CCL19, CCN6, CCNA2, CCNB1, CCNB2, CCNE2, CCNF, CD1C, CD2, CD24, CD3D, CD44, CD48, CD52, CDA, CDC20, CDC25A, CDC25B, CDC42BPG, CDCA2, CDCA3, CDCA4, CDCA5, CDCA7, CDCA8, CDK1, CDKN3, CDT1, CENPA, CENPI, CENPU, CEP72, CFAP43, CFAP44, CFAP54, CHAF1B, CHEK1, CHN1, CHPT1, CHTF18, CKAP2L, CKS2, CLDN15, CLEC14A, CLEC7A, CLMB, CLSPN, COL16A1, COL23A1, COL2A1, COLEC10, COX7A1, CPNE7, CSGALNACT1, DAAM2, DENND6B, DEPDC1B, DEUP1, DHRS13, DIPK1A, DISP3, DLG2, DLGAP5, DMD, DNAH7, DOCK3, DZANK1, E2F1, E2F2, E2F7, E2F8, EFCAB6, EFHB, EFHC2, EFNB1, EME1, EMILIN3, ENPP1, ENTPD1, ENTPD2, EPHB3, EPHB4, EPS8L2, ERBB2, ERCC6L, ESCO2, ESPL1, EVI2A, EYA2, EZH2, F2R, F2RL2, FAM111B, FAM229B, FAM81B, FANCA, FANCG, FANCI, FANK1, FBLN1, FBXO43, FBXO5, FCER1A, FEN1, FILIP1, FLNB, FOSB, FOXC1, FOXD1, FOXF2, FOXM1, FSD1, FZD2, GABRR1, GALNT1, GALNT3, GAREM2, GAS1, GBP5, GCHFR, GINS1, GINS3, GIPC3, GMDS, GNG11, GOLT1A, GPR141, GRK3, GSAP, GTSE1, GULP1, H1-5, H2AC11, H2AC12, H2AC13, H2AC14, H2AC15, H2AC16, H2AC4, H2AX, H2BC11, H2BC13, H2BC15, H2BC17, H2BC18, H2BC5, H2BC9, H3C10, H3C11, H3C2, H3C3, H3C7, H3C8, H4C13, HASPIN, HEBP1, HECW2, HES4, HIGD1A, HILPDA, HMGB2, HMGB3, HMMR, HOXA10, HOXA13, HRH1, HSD11B2, HSPA6, IER5L, IFI44L, IGF1, IGIP, IMPG2, IQGAP3, IRF2BPL, ITGA8, ITGB1BP2, JAG2, KANSL1L, KIAA0825, KIAA2012, KIF11, KIF15, KIF18B, KIF20A, KIF22, KIF23, KIF4A, KIFC1, KLHL14, KNL1, L3MBTL4, LHX2, LMNB1, LMNB2, LMNTD2, LRP1B, LRRIQ1, LRRK2, LTB, LTBP2, MAP3K9, MCM10, MCM2, MCM4, MCTP1, MDH1B, MELK, MELTF, MEX3A, MKI67, MMEL1, MMP15, MND1, MPZL2, MSMP, MSX1, MXD3, MYBL2, N4BP3, NAPRT, NCAPG, NCAPH, NCOR2, NDNF, NEIL3, NELL1, NFKBIE, NGFR, NHSL3, NME5, NPHP1, NPM2, NPNT, NPR2, NRGN, NRM, NRN1, NRP2, NSD2, NTF3, NTN1, NUDT14, NUF2, NXPE3, NXPH4, OPRL1, ORC1, OSR2, OTOGL, PACRG, PAPLN, PAQR4, PBK, PCDH12, PCDHB12, PCDHGA12, PCOLCE, PCYT1B, PDE1A, PDE1C, PGR, PIERCE2, PIK3IP1, PJVK, PKMYT1, PKN3, PLA2G4C, PLCD4, PLCXD3, PLEKHA6, PLK1, PLS1, PNPLA7, POLE2, PPFIBP1, PPP1R13B, PPP1R26, PRR11, PRR29, PRR36, PSTPIP1, PTPN13, PTTG1, PTX3, PXDNL, RAB15, RAD54L, RAMP2, RASD1, RASGEF1B, RASGRF2, RCN3, RCOR1, RDM1, RECQL4, REEP4, RGS2, RGS4, RHEBL1, RHOU, RIMS1, RMI2, RNF180, RRM2, RSPH14, RSPH4A, SACK1D, SACK1H, SAMD11, SCARF1, SCRG1, SDC1, SELENOM, SEMA3F, SEMA6C, SEMA7A, SETD7, SFRP2, SGIP1, SHMT1, SIX1, SKA1, SKA3, SLC12A2, SLC16A13, SLC19A1, SLC22A23, SLC25A29, SLC2A13, SLC44A4, SLC8A1, SLC9A9, SLCO1C1, SOCS1, SOX12, SPC24, SPIRE2, SSTR1, STARD9, STAT4, SYCE2, TACC3, TAS2R13, TCF19, TEC, TEDC2, TENM4, TEX9, TFPI, TGFB2, TGIF2, TGM2, TICRR, TIMELESS, TLR4, TMEM97, TNFSF4, TNK1, TONSL, TOP2A, TOR4A, TOX2, TP73, TPX2, TRAM1L1, TRIB3, TROAP, TSPAN18, TSPAN33, TSSK6, TTC1, TTK, TUB, TYMS, UBE2C, UHRF1, VPS37D, VSIG2, WDR62, WDR76, WNK2, XBP1, XCL1, XRCC2, XRCC3, ZBBX, ZBTB12, ZNF367, ZSWIM6, ZWINT

Column: MOL2-17-2432-s010.xlsx-All_data-Supplementary_File_S8_IPA_Upstream_Regulatory_Analysis_and_Functional_categories_for_the_differentially_expressed_genes
Caption: An upstream regulator analysis identified potential mechanisms regulating the differentially expressed genes (Data **S8**)  Data S8. IPA Upstream Regulatory Analysis and Functional Categories for the differentially expressed genes  Click here for additional data file
Genes (305): ACOX1, ACP3, ADGRE2, ADTRP, AMBRA1, AR, AREG, ASF1A, ATF3, ATF6, AURKA, AVL9, BAP1, BCL6, BCOR, BIRC5, BMP7, BRAF, BRCA1, BRD4, CALCA, CBX3, CBX5, CCN5, CCND1, CCNF, CD24, CDC27, CDC42, CDC7, CDK1, CDK2, CDK4, CDK5, CDKL2, CDKN1A, CDKN2A, CDKN3, CHD4, CHEK1, CHEK2, CHGA, CHUK, CKAP2L, COPS5, CREB1, CREBBP, CSF2, CTDSPL, CTLA4, CTNNB1, CTSG, CYP24A1, DAB2IP, DAPK3, DCAF1, DCC, DNMT1, DNMT3A, DPY30, DRAP1, DSC2, DUOXA1, DUX4, E2F1, E2F2, E2F3, E2F4, E2F6, E2F7, E2F8, E4F1, EAF2, ECD, EDA, EEF1A1, EHMT2, EIF3E, EIF4E, ELAVL1, ELF3, ELF5, ELK3, ELOA, EP300, EPCAM, ERBB2, ERBB3, ESR1, ESR2, ETS1, EZH2, EZR, FAM168A, FANCC, FGF13, FH, FOLR1, FOXL2, FOXM1, FOXO1, FUS, GATAD2B, GLI1, GP1BA, GPAT4, GPBP1, GSTA4, GZMB, H2AZ1, HAS1, HCAR2, HDAC1, HDAC2, HDAC5, HDAC6, HDAC9, HELLS, HJURP, HNRNPA1, HNRNPAB, HOXB4, HRAS, HSPB1, HTR2B, HYAL1, IL21, IL31, IL6, INSIG1, ISLR, JUN, KDM1A, KDM2B, KDM3B, KDM5A, KDM5B, KL, KLF1, KLF15, KLF4, KMT2E, KRAS, LAS1L, LATS1, LIN28A, LIN9, LLGL2, LY96, MAP3K14, MAPK1, MAX, MBNL3, MCAM, MCM3, MCM4, MCPH1, MDM2, MDM4, MED1, MED6, MFAP5, MITF, MLLT1, MMP1, MMP9, MSH3, MTA3, MUC16, MXI1, MYB, MYBL2, MYC, MYCN, NAMPT, NANOG, NCOA3, NELFA, NELFCD, NELFE, NFATC2, NFKB1, NFYA, NFYB, NFYC, NMNAT1, NOS2, NOTCH3, NPC1, NSD2, NSUN6, NT5E, NUPR1, OGT, ORC1, ORC2, ORC3, ORC4, ORC6, OTUB1, PAK1, PAX8, PBRM1, PCLAF, PDCD1, PECAM1, PGF, PHB2, PHF10, PHF8, PIERCE1, PIK3CA, PIM2, PLCD4, PLK1, PPM1D, PPP1CB, PPP1R1B, PPP2CB, PRKAA1, PRKDC, PTEN, PTH1R, PTHLH, PTTG1, RABL6, RAD51C, RAP1GDS1, RARA, RB1, RBBP4, RBL1, RBL2, RBPJ, RBX1, RITA1, RNF187, RPS9, RRM1, S100A6, S1PR3, SBDS, SCD, SELENOH, SENP8, SERPINB2, SFR1, SFTPA2, SIN3B, SIX2, SLFN11, SMARCA2, SMARCA4, SMARCB1, SMARCD3, SMARCE1, SNCA, SOX11, SOX4, SP1, SP3, SPI1, SPZ1, SRP54, SRRM1, SRSF3, SSTR5, STUB1, SULT2B1, SVIL, TAL1, TBXT, TCFL5, TERT, TET2, TFAP2A, TFAP4, TFDP2, TFRC, TGFB1, THPO, TLR4, TLR9, TP53, TP73, TRAF2, TREM1, TRPS1, UBN1, UHRF2, URI1, USP15, USP47, UXT, WNK3, WNT1, WNT2, WWTR1, YAP1, ZBTB48, ZFP91, ZMAT3, ZNF281, ZYG11A, ZYG11B

Column: MOL2-17-2432-s010.xlsx-Filtered_zscore_Inhib_Activ-Column1
Genes (47): AR, AREG, ATF6, BRD4, CDKN1A, CKAP2L, CREB1, E2F1, E2F3, E2F6, ELAVL1, ERBB2, ESR1, ESR2, FOXM1, FOXO1, H2AZ1, HCAR2, HNRNPAB, HSPB1, KDM1A, KDM3B, KDM5B, KRAS, LAS1L, LIN9, MAPK1, MDM2, MFAP5, MITF, MYB, MYBL2, NELFA, NELFCD, NELFE, NUPR1, PCLAF, RABL6, RARA, SIX2, SPI1, TAL1, TFAP2A, TP53, TRAF2, TRPS1, YAP1

Column: MOL2-17-2432-s010.xlsx-Filtered_ExprLog-Column1
Genes (25): ATF3, AURKA, BIRC5, CCNF, CD24, CDK1, CDKN3, CHEK1, CKAP2L, E2F1, E2F2, E2F7, E2F8, ERBB2, EZH2, FOXM1, MCM4, MYBL2, NSD2, ORC1, PLCD4, PLK1, PTTG1, TLR4, TP73

Column: MOL2-17-2432-s010.xlsx-Filtered_Log2_and_zscore-Column1
Genes (5): CKAP2L, E2F1, ERBB2, FOXM1, MYBL2

Column: MOL2-17-2432-s010.xlsx-CKAP2L_target_genes-Column1
Genes (24): AURKB, BIRC5, CCNB1, CCNB2, CDC20, CDCA8, CDK1, CENPA, ERCC6L, ESPL1, FBXO5, ID1, KIF20A, KIF23, LMNB1, NCAPG, NCAPH, NUF2, PLK1, PTTG1, SKA1, SPC24, UBE2C, ZWINT

Column: MOL2-17-2432-s010.xlsx-CKAP2L_target_genes-Column2
Genes (23): AURKB, BIRC5, CCNB1, CCNB2, CDC20, CDCA8, CDK1, CENPA, ERCC6L, ESPL1, FBXO5, KIF20A, KIF23, LMNB1, NCAPG, NCAPH, NUF2, PLK1, PTTG1, SKA1, SPC24, UBE2C, ZWINT

Column: MOL2-17-2432-s010.xlsx-ERBB2_target_genes-Column1
Genes (49): BCAM, BIRC5, BUB1B, CCNA2, CCNB1, CCNB2, CCNE2, CDC20, CDC25A, CDC25B, CDC42BPG, CDCA2, CDCA3, CDCA4, CDCA5, CDCA7, CDCA8, CDK1, CDKN3, CDT1, CENPA, CKS2, E2F1, E2F2, E2F7, E2F8, ERBB2, ESPL1, GALNT3, GINS1, GINS3, ID1, LTBP2, MCM10, MCM2, MCM4, MKI67, MXD3, MYBL2, NCAPG, ORC1, POLE2, RRM2, SDC1, SHMT1, TOP2A, TYMS, XBP1, ZWINT

Column: MOL2-17-2432-s010.xlsx-ERBB2_target_genes-Column2
Genes (48): BCAM, BIRC5, BUB1B, CCNA2, CCNB1, CCNB2, CCNE2, CDC20, CDC25A, CDC25B, CDC42BPG, CDCA2, CDCA3, CDCA4, CDCA5, CDCA7, CDCA8, CDK1, CDKN3, CDT1, CENPA, CKS2, E2F1, E2F2, E2F7, E2F8, ERBB2, ESPL1, GALNT3, GINS1, GINS3, LTBP2, MCM10, MCM2, MCM4, MKI67, MXD3, MYBL2, NCAPG, ORC1, POLE2, RRM2, SDC1, SHMT1, TOP2A, TYMS, XBP1, ZWINT

Column: MOL2-17-2432-s010.xlsx-FOXM1_target_genes-Column1
Genes (25): AURKA, AURKB, BIRC5, BUB1B, CCNA2, CCNB1, CCNB2, CCNE2, CDC20, CDC25A, CDC25B, CDCA2, CDCA8, CDK1, CDKN3, CENPA, CKS2, EZH2, GTSE1, ID1, KIF20A, NUF2, PLK1, PRR11, PTTG1

Column: MOL2-17-2432-s010.xlsx-FOXM1_target_genes-Column2
Genes (24): AURKA, AURKB, BIRC5, BUB1B, CCNA2, CCNB1, CCNB2, CCNE2, CDC20, CDC25A, CDC25B, CDCA2, CDCA8, CDK1, CDKN3, CENPA, CKS2, EZH2, GTSE1, KIF20A, NUF2, PLK1, PRR11, PTTG1

Column: MOL2-17-2432-s010.xlsx-E2F1_target_genes-Column1
Genes (26): AURKB, BIRC5, CCNA2, CCNB1, CDC20, CDC25A, CDCA4, CDK1, E2F1, EYA2, EZH2, FEN1, GINS1, H2BC11, HSD11B2, ID1, KIF23, MCM10, MYBL2, PPP1R13B, PTTG1, RAD54L, RRM2, TOP2A, TP73, TYMS

Column: MOL2-17-2432-s010.xlsx-E2F1_target_genes-Column2
Genes (25): AURKB, BIRC5, CCNA2, CCNB1, CDC20, CDC25A, CDCA4, CDK1, E2F1, EYA2, EZH2, FEN1, GINS1, H2BC11, HSD11B2, KIF23, MCM10, MYBL2, PPP1R13B, PTTG1, RAD54L, RRM2, TOP2A, TP73, TYMS

Column: MOL2-17-2432-s010.xlsx-MYBL2_target_genes-Column1
Genes (9): AURKA, BIRC5, CCNA2, CCNB1, CDK1, FOXM1, ID1, PLK1, UBE2C

Column: MOL2-17-2432-s010.xlsx-MYBL2_target_genes-Column2
Genes (8): AURKA, BIRC5, CCNA2, CCNB1, CDK1, FOXM1, PLK1, UBE2C

Column: MOL2-17-2432-s010.xlsx-miR34a_target_genes-Â_2000-2022_QIAGEN_All_rights_reserved
Genes (8): ATF3, BIRC5, CDC25A, CDK1, E2F1, E2F2, ID1, MCM10

Column: MOL2-17-2432-s010.xlsx-miR34a_target_genes-Unnamed_1
Genes (7): ATF3, BIRC5, CDC25A, CDK1, E2F1, E2F2, MCM10

Column: MOL2-17-2432-s004.xlsx-TABLE_S2-Unnamed_6
Caption: sequencing, a total of 738 somatic protein‐changing mutations (668 SNVs and 70 INDELs, Data **S1**)  Data S1. Variant calling files were processed and annotated using PCGR  Click here for additional data file
Genes (571): ABCA7, ABCF1, ACACB, ACE2, ACIN1, ACSM5, ACTN2, ADAM22, ADAM33, ADAMTS16, ADAMTS20, ADAMTS6, ADGRA2, ADGRB2, ADGRF5, ADH5, AFF1, AFF2, AGRN, AHI1, AHNAK2, AK2, AKAP12, ALG14, AMER3, AMIGO2, AMOTL1, AMPH, ANKHD1, ANKIB1, ANKRD13A, ANKRD36C, ANO1, ANO6, AOAH, APOA4, ARCN1, ARFGEF2, ARGLU1, ARHGAP28, ARHGAP30, ARHGAP32, ARHGAP4, ARHGAP5, ARHGEF9, ARID1B, ARL13B, ARL2, ARMCX4, ARVCF, ASAP1, ASAP3, ASCC3, ASTL, ASXL3, ATAD5, ATRX, ATXN1, AVL9, AXDND1, AZGP1, B3GALT5, B4GALT1, BAAT, BAZ2A, BAZ2B, BBS12, BEX5, BFSP1, BMP2K, BOD1L1, BRF2, C14orf39, C1orf185, C8orf33, CABLES2, CACHD1, CACNA1C, CACNA1E, CACNA2D3, CAMK4, CARD10, CASS4, CCDC57, CCDC74B, CCN5, CCNB3, CCNH, CCP110, CCT6B, CD44, CD96, CDK4, CDRT15, CEACAM1, CELF6, CEP120, CEP162, CGN, CHD5, CHD8, CIZ1, CLASP1, CLCNKA, CLEC18A, CLEC18B, CLTCL1, CNTNAP4, COL4A4, COL9A2, COPA, CPNE5, CREB3L1, CRYGD, CRYGN, CSH1, CSH2, CSMD2, CSPG4, CTSS, CTSZ, CTU1, CUTA, CUZD1, CXCR4, CYP27B1, CYP2C19, CYP2R1, CYP4F2, DBT, DDX11, DDX49, DENND4C, DENND5B, DGKD, DHDH, DHX15, DHX57, DLX3, DMAC2L, DMD, DMXL1, DNAAF5, DNAH11, DNAH7, DNAH9, DOCK2, DOCK7, DPP6, DST, EBF2, EFCAB13, EFCAB7, EFCC1, EGFLAM, EIF2S3, EIF4G3, ELMOD1, EML1, EML6, ENO1, EPHB1, EPPK1, EPYC, ERBB2, ERICH6, ERN1, ETAA1, EXOSC10, EXT1, FAM111A, FAM193A, FAM47C, FAM8A1, FANCD2, FAT2, FCGBP, FCHSD1, FCSK, FFAR3, FGF19, FLG, FLYWCH1, FMNL3, FMO1, FOXA2, FOXK2, FOXR1, FRAT2, FREM2, FUT3, GABPB2, GABRA6, GBA1, GEMIN5, GIGYF2, GINM1, GK2, GLCCI1, GNAQ, GNPTAB, GNS, GOLGA6L2, GPAT2, GPC2, GPRIN3, GREB1L, GRIN2A, GSE1, GSG1L, H1-10, HCFC2, HECW1, HERC1, HLA-A, HLA-B, HLA-DQB2, HLA-DRB1, HLA-DRB5, HMGB1, HNRNPC, HNRNPU, HS6ST1, HS6ST3, HTR2B, HYDIN, IFITM3, IFNAR1, IGF1R, IGF2BP1, IGFN1, IGLL1, IL17RA, IL33R, IL9R, INPP4A, IPO13, ITGAE, JAK2, JAK3, JMJD1C, JMJD6, KANK4, KAT7, KAZALD1, KCNA2, KCNG2, KCNK17, KCNT1, KCNT2, KCTD19, KCTD7, KDM6A, KIAA0753, KIAA2013, KIF13A, KIF25, KIF27, KIF6, KIT, KLHL3, KLK10, KMT2B, KRT1, KRT10, KRT13, KRT18, KRT19, KRT38, KRT6A, KRT8, KRTAP1-5, KRTAP4-11, KRTAP4-7, KRTAP4-8, KRTAP4-9, KRTAP5-7, KRTAP9-9, LAMA1, LAMA2, LAMA3, LDB3, LGALS9B, LILRA1, LILRA3, LILRA6, LIMCH1, LIMD2, LINGO1, LMO7, LOC102724971, LPIN2, LRCH3, LRRCC1, LRRIQ3, LTBP4, MAGEC1, MAGEC2, MAN2B1, MAP3K6, MAST1, MC5R, MCCC2, MCF2L2, MDN1, MED28, MEGF10, MEGF11, MEX3D, MGAM, MGRN1, MLLT6, MLXIPL, MMRN1, MPHOSPH8, MRAP2, MROH2B, MRPL45, MSH3, MTFMT, MTNR1B, MUC2, MUC4, MUC6, MYEOV, MYL1, MYO18B, MYO1A, MYOM3, MYT1L, NAB1, NCAPG2, NDUFB5, NET1, NEURL1, NFIC, NFRKB, NID1, NPAP1, NPIPB15, NPY5R, NR5A2, NRXN2, NUP153, NUP210L, NUP214, NUP62CL, NWD1, OBP2B, OBSCN, ODF2, ODF2L, OGA, OGT, OR2AG2, OR2T1, OR2T34, OR2T8, OR2Y1, OR4A5, OR4X1, OR5H14, OR5M3, OR5M9, OR8I2, ORC3, OSBP, OSBP2, OTOF, OTOG, OTUD5, OTUD7B, PABPC1, PABPC3, PAK2, PALM2AKAP2, PANK3, PANX3, PC, PCF11, PCMTD1, PCOLCE2, PCP4L1, PCSK2, PCSK6, PDGFRA, PELI3, PGPEP1L, PHF14, PIEZO1, PITPNM3, PKP3, PLXNA3, PLXNB2, POGZ, POTED, PPFIA2, PPM1G, PPP2R2B, PRCC, PROM2, PRPF8, PRR23C, PRUNE1, PSG3, PSIP1, PSME4, PSTPIP1, PTCHD1, PTGER4, PTGIR, PTH2, PTPRD, PTPRU, PUDP, PUS3, PWWP2A, PYGO1, RAB3GAP2, RAB40A, RAG1, RASAL2, RASD1, RASGRF2, RBBP4, RBM10, RBM14, RBMXL2, RDX, REM2, RETSAT, RGMA, RHPN2, RIPK4, RNF17, RNF223, ROCK1, ROS1, RPL21, RPL22, RPS3A, RPS6KC1, RTF1, RTN3, RUVBL1, SALL1, SALL2, SARDH, SCAF11, SCAF4, SCN1A, SCN1B, SCN9A, SCYL1, SEC16B, SEMA5A, SEMA6A, SENP6, SETD2, SETD5, SEZ6, SH2D3C, SHANK1, SHANK3, SHISA2, SHROOM2, SIGLEC10, SLAMF6, SLC12A2, SLC13A2, SLC1A6, SLC30A9, SLC38A1, SLC4A1AP, SLC4A9, SLC5A8, SLC6A9, SLC9A1, SLMAP, SMIM17, SMO, SMYD3, SNRNP70, SOCS2, SORL1, SP110, SPATA2, SPECC1, SPG11, SRCAP, SRGAP2, SRL, SRRM2, SSBP3, SSH1, ST13, STAB1, SUSD5, TAF1L, TANC2, TAS2R38, TBC1D24, TCERG1L, TCF20, TCF3, TCHH, TEKT3, TEKTL1, TERB2, TGIF2LX, THSD7B, TLE2, TLK1, TLR3, TMEM131L, TMEM232, TMEM39A, TNFAIP3, TNRC18, TP53BP1, TP53BP2, TP53I13, TPSAB1, TPTE2, TRAPPC11, TRDMT1, TRIM33, TRIM49, TRIM74, TRPM6, TRPM8, TSC1, TSHZ1, TTBK1, TTN, TXLNB, TYRO3, UGT2B15, UPF1, UROS, USP8, VASH1, VCAN, VCF2, VPS9D1, WDR86, WNT1, YLPM1, ZFR, ZFX, ZMYND8, ZNF185, ZNF233, ZNF347, ZNF439, ZNF492, ZNF493, ZNF528, ZNF534, ZNF556, ZNF608, ZNF614, ZNF648, ZNF678, ZNF83, ZNF831, ZNF853, ZNF880, ZNF99, ZSCAN5A, ZXDA
